Paper: PMC6318327
Gene lists read by software from the paper's tables and supplementary files (Rummagene). Names were converted to human gene symbols, whatever the organism studied; row order is not kept.

Column: 41467_2018_8006_MOESM4_ESM.xlsx-GEO_CM_ChIP-seq-Unnamed_1
Caption: with DNA 5-methylcytosine (5mC), 5-hydroxymethylcytosine (5hmC), and Assay for Transposase-Accessible Chromatin (ATAC)-seq (Supplementary Data **1**)  Supplementary Data 1
Genes (100): AFF4, ASH2L, ATF7IP, ATRX, BRD4, CAPG, CBX3, CBX5, CBX7, CHAF1A, CHD4, CHD6, CHD7, CHD8, CHD9, CTCF, CTR9, CXXC1, DAXX, DNMT3A, DNMT3B, DPY30, DZIP3, EHMT2, ELL, ELL2, ELL3, EP400, EZH2, HCFC1, HDAC1, HDAC2, HEY1, HEY2, HIRA, INO80, JARID2, KANSL3, KAT2A, KAT5, KAT8, KDM1A, KDM2A, KDM2B, KDM4B, KDM4C, KDM5B, KDM5C, MAFK, MBD3, MBD4, MCRS1, MECP2, MED1, MED12, MSL1, MSL2, MTF2, NCAPD3, NCOA3, NCOR2, NELFA, NIPBL, NSL1, OGT, PHF19, PRDM4, RAD21, RAD23B, RBBP5, RCOR1, REST, RNF2, RYBP, SETDB1, SIN3A, SMARCA4, SMC1A, STAG1, STAG2, SUMO2, SUPT5H, SUV39H1, SUV39H2, SUZ12, TAF3, TBP, TDG, TET1, THAP11, TOP2A, TRIM28, UHRF1, USP16, WDR5, YY1, ZC3H11A, ZIC2, ZIC3, ZNF384
